Source: Rummagene, which extracts columns of genes from supplementary tables. Genes are given as human symbols even where the study used another organism, and not in the table's order.

Genes (2086): ADD3 ITPRID2 LUZP1 QSOX1 TCF25 SUGP2 TWF2 FARSA CHAF1B SEC62 ITPR3 GANAB VPS18 RPL23 FTSJ3 IKBKG ZMYM3 PARP1 KIF13B NDUFA2 PSMA2 OSBPL8 NDUFB3 PI4K2A LRPPRC PPP1CC GLUD1 FUBP1 PALS1 PABPC1 MTPAP CTSV CPSF7 MDH2 RDX PNMA2 GEMIN5 DDX1 PCBP1 TES SMARCC1 MYO1C TRAF4 EIF4B SERBP1 ATP5F1E NFATC2IP NUP160 CDC42BPB DOCK4 RAP2B RPL31 CEPT1 MAGED2 SVIL COA3 SSR3 PEX14 SCAMP1 COG5 STRN PPP3CB MYO1E APOBEC3C FEN1 SPICE1 MAVS CFL2 EIF2B4 TMOD1 TP53BP2 DHX57 FLAD1 MRPS26 NCAPH CEP131 CALD1 PTK7 ILKAP TRIP13 MYO1B NDUFA10 LONP1 SDF4 MLEC SLC25A5 NCAPH2 RPL26 AHSA1 SPTBN1 CC2D1A EZR LMAN1 GSR LBR GIPC1 CIT BAG2 ZNF687 GART GDI2 C8orf33 CALML3 TCOF1 G3BP1 VANGL1 PALM PCMT1 PRPH SART1 TPM3 CHD3 CAD AP3M1 FIP1L1 EPB41L5 RALA HRAS HNRNPK VPS52 ACTR2 PHF3 PRPS1 NEK7 PDIA4 HSPA2 TOP2A NDUFAF2 CIAO1 ATP13A1 FXR2 AGPAT2 ZCCHC17 ACACA CCT5 FNDC3A EIF2S1 H2BC18 YWHAZ RPS24 TBCB MAGT1 H1-2 KPRP PAFAH1B1 NOL7 SIPA1L2 CEP170 AKAP17A PPP1CB MAP2K4 CHLSN ATP6V1B2 PGAM1 ATP2A2 GTF3C3 USP54 ZSWIM8 PSMC1 SLC16A1 COPE UPF2 SPECC1 MYL6B HMGB2 KRT15 NME1 ZNF93 KNTC1 H2AZ2 MTA2 KRT80 TPI1 UQCRC2 ELP1 G3BP2 USP15 SLAIN2 KPNB1 EXOSC8 NF2 MARK4 ATXN10 NKIRAS2 RRP12 ALKBH5 CUL2 PSMD2 ARMC6 UQCRC1 MOXD1 SLC25A11 LONP2 RAB5A PIGK PSMC5 SYNCRIP POLR2B INF2 DCTN2 RPS8 TIA1 RPL21 PBRM1 NCAPG GPI NDUFA9 MDC1 TMX3 LGALS8 ZC3H4 RPN1 RPL7A SHTN1 ACTR1B TBC1D4 STK39 ERH PPA1 RAB5B POLRMT DYRK1A GNB2 GAN PHLDB2 HOXA5 RAB8A ATIC SNRPG EEF1D LARP4 ZNF326 HMGCS1 KIF20A RBM22 USP7 WDR26 WLS EIF4G1 SGPL1 SENP2 TFAM ATP2B1 WIZ MISP3 SMARCA1 CAVIN1 PDF NUDT21 RAB2B GLO1 MAPKAP1 CHMP2B PPP2R1A EXOSC2 ANXA2 TAGLN2 ARHGEF1 HEATR6 AGPAT3 RUVBL2 SNRNP200 TOM1 ATP5PB MYO9B ARHGAP23 VAMP3 RRM1 HSPA4 ACSL1 TOPBP1 ROCK2 NAP1L1 EXOSC6 SLFN11 SAR1A EEF2 NDUFV2 SRSF12 RAB10 ACTA2 KRT5 NBAS ACTA1 PRPF40A NCAPG2 USP9X HIRA PUM2 GJA1 SERPINB12 AIMP1 PGD SNRPA CUL3 ALYREF PMPCB SHROOM2 JPT2 ATP5ME ARF4 PICALM RAI14 SNRPC RPL37 MRPL40 DDX18 AURKB KRT10 PSMD11 PSME3 ITGB1 SIPA1L3 FAF1 ABCB7 DRG1 PRKCSH VPS4A ARAF SSH1 TXN MTHFD1L NUP210 SNTB2 C19orf53 RANGAP1 ACTR3B TMED4 BSG ZNF593 GFPT1 RO60 DDX41 NOLC1 SERPINB3 XRCC5 XPO5 HSPA8 RAC3 MAP7D1 CASK ATP5MK EWSR1 EFTUD2 MAP4K4 HP1BP3 PRKAG1 KRT6B YWHAH MRPL46 CHCHD3 AKAP12 CALM1 SNRNP70 CDK13 MOV10 CAPZB CYCS RPL27A HSPA5 SMG6 ZC3H11A LMF2 PSMA1 RRAGC ARPC5 CBR3 LCP1 TUBB2B MAP4 MARCKS RBM39 SHMT2 PSMA6 DPYSL2 CAND1 EEF1G RPL3 KPNA3 NUDT16L1 PAWR MTCL2 DDX20 MBD3 LIN7C NCAPD3 HNRNPR TRAF7 PSIP1 KANK1 COX15 MRPL37 EIF3A APMAP LRCH3 FHL1 PKP2 PCYOX1 LPCAT1 RHOA SCD CORO2B LYZ MCM5 DIMT1 MTCH1 PTPN13 COPG2 WTAP COG1 YWHAG EPDR1 TBL3 ZWINT NCBP3 ZWILCH CHORDC1 PEX5 HCFC1 CLPTM1L UBA2 EIF4H HNRNPDL DDX54 MCM4 TPM1 CCDC47 SMARCE1 SPTAN1 NUSAP1 HYCC1 LZTS3 SRPRA SLC25A10 ADNP AP2M1 GALK1 OLA1 NNT PWP2 CNPY2 LGALS3BP CADM1 ZNF598 YTHDF3 SEC23IP NTPCR CACYBP CKAP2 NUMA1 MORC4 CEBPZ RHOT1 MT-CO2 SMARCA5 RASSF8 PFAS HYOU1 PRDX4 VIM ALG12 MTCL1 IPO7 JAGN1 CDC5L CALR RIF1 GRB2 CAPN2 RPLP2 CCAR2 TLE3 COPB1 PNPO SMCHD1 THOC2 RNH1 AIF1L SULT1A1 PRPF3 LRCH2 IDH1 BAG5 SND1 HMOX2 BLMH BLM BRI3BP IPO5 ACSL3 PTPN23 LARS1 TFCP2 GOT2 HLA-B WARS1 MICOS13 RACK1 SACS SRSF9 RBM5 CDKN2A HRNR SSBP1 HSPD1 TTF2 MAP1S SEC61A1 TSR1 CAP1 H1-10 CEP55 COBL RPS6 OTUB1 PSMD8 RPL17 SEC23A PABPC4 RELCH PPP1R12C UBN2 LRRC59 ARPC2 TRIOBP TKFC FASN RPS23 TRADD PSMB4 MYL6 EMD PPFIBP1 IPO9 MORC2 HMGA1 NOP2 OPA1 RHOB BZW1 DOP1B NRAS SCD5 TTC27 MCM2 NAP1L4 GRAMD1A YBX3 DCAF7 AP1M1 SCO2 ZBTB5 PGRMC2 TOP1 NPEPPS KRT27 SRP54 GLIPR2 WDR62 HSPH1 ACAT1 RPL14 AGPAT1 TOMM20 ACAT2 CTTN STIM1 SLC25A19 TTC3 RAP1A DSG1 HNRNPA0 NOMO2 SH3BGRL2 HNRNPA1 MOGS ZNF24 MTA1 EIF3H HSPB1 SFN SRSF7 SUPT5H NDUFV1 UBR3 SCAPER ASPRV1 ZMYM4 RTCB PITPNB LRBA PFN1 COPG1 EPC1 KPNA1 HPRT1 KPLCE PRPF19 DUSP3 PIK3R2 ACIN1 UBN1 PEX2 RPL38 HEATR3 HNRNPAB COPA GNB4 EXOSC5 LRRC41 ACSL4 CSE1L NIBAN1 PSMD13 FGD4 DMAP1 PHF6 SRRM1 SUCLA2 DNAJA1 GAS2L3 SIPA1L1 TPM4 ELAVL1 RBM8A TRMT2A PPIG TOMM7 KHSRP NCAM1 APC PTPN14 RBM17 DSG2 CS SOAT1 H2AC20 RAB34 SF3B5 GK PURB NDUFA6 PLOD1 MAT2A NUP37 CALML5 CWC22 GOPC RPS27A NME2 TIMM50 NUP107 ZNF512 SLIRP ANXA5 ZC2HC1A H1-0 PLEKHG1 ITPR2 PKP4 WAPL MATR3 CPSF3 DARS1 PHF8 EIF3L PSMD4 DOCK6 RPL35A HARS1 SART3 DBNL SGTA RBM4 MAP7 ERLEC1 CCAR1 EXOSC7 HDLBP RPL22 AAAS SEPTIN2 IQGAP1 GNG12 GRWD1 RANBP1 AP2A1 PTCD3 VAMP7 PSMC3 CLK3 SAMHD1 DYNLL2 TRIM28 CTSD SBF1 RPS25 PALM2AKAP2 ITM2B RRP1B RARS1 GSN PHF5A PHKA1 MARK1 IDH3B CACNA2D1 DDX39A PAICS CDC42BPA UBR5 CLIC4 SYNPO CYC1 PLOD2 RAN GTF3C1 ABLIM1 MYH11 GLUL TWF1 IGF2R XRCC6 CEP89 RPS3A ANKRD52 TJP1 ALB KIF1B DOCK8 RCN1 RPS15A TKT UTP14A METTL17 TTC7A PROCR DNMT1 ABCD3 H1-3 NSDHL ERP29 EFHD1 XPOT KRT16 SDHB LMO7 NBN SMC2 SEC11A ACO2 ANXA6 GTSE1 LIG3 DPM1 ACTG1 PRKAR1A RAB3GAP2 MCM6 INTS1 GEMIN4 PATZ1 RPL11 TPM2 RPS28 RBM34 KRT8 ACTR1A NCCRP1 ARHGAP11A CLASP1 DYNC1H1 PSMA8 OPHN1 TRIM25 DDX6 BUB3 OPTN NOP56 COLGALT1 SORT1 NUP133 PPP1R12A LARP4B YES1 PGAM5 PA2G4 HMBOX1 OIP5 PPIB CMSS1 PARK7 TTK MACROH2A2 CLGN AMOTL1 MYO1D COIL GMDS CBR1 COQ8B H2AC21 PTPN1 SEPTIN7 UBXN7 ARF6 GOLGB1 VEZF1 CHMP3 LMAN2 MRPS22 PLEC PHKG2 EXOSC10 HSPA9 SLC25A3 TRIM26 DCTN5 MTX2 HSPE1 SETX PDHB RPL32 NIFK PEX1 CANX CYFIP1 SEC63 CTBP1 MYO10 LPCAT3 PPP1R18 LDHB PARD3 MEAF6 THRAP3 ATP5PD DNAJC10 CD2AP SEC24C ALDOA WWP1 EML4 TMEM126A RPL5 SH3GLB1 UBQLN1 STUB1 PPP1R12B CENPV PSMB1 SDHA FKBP5 RPSA FLOT2 ACOT13 PRPF8 CRYBG1 PLRG1 DST MYL9 CAT RPS4X GNA11 KRT74 RABL6 ALDOC BAZ1B CHCHD6 DGCR6L FHL2 CTR9 SSR4 PFKP C17orf75 GEMIN8 COX4I1 PDZD11 YWHAQ MTCH2 FLNB RINL FNDC3B TNRC6B LRRC47 CAPZA2 STOML2 TMEM33 PRPF31 DYNC1I2 SLC1A5 NOL6 GDI1 NPM1 MSH2 NEXN UPF1 PCNA SHKBP1 DDX23 NONO HMGB1 EIF2B5 PRC1 HSD17B12 EIF6 GRTP1 ERBIN BCL7C UBA1 JCAD DYNC1LI1 GNAZ PATJ INA ARL1 SFPQ DYNLRB1 HBS1L CCNB1 DSC1 EFHD2 EIF2S3 AHNAK DNAJA3 ARFGEF1 RPL24 WDR33 MIB1 PPP6R1 RPL8 CLTC PRRC2B ACTN1 PDLIM1 EDIL3 TUBB4B PDS5A STAU1 GNB1 PDIA6 FKBP1A DVL2 PCNT MYO19 CTBP2 KDM1A ASAH1 FXR1 ACTR3 RPL4 SMARCC2 PEBP1 IRS4 NCKAP1 IPO8 PDIA3 ELOC HM13 KCNH2 NOL9 CTCF ELOB TIMM21 TMT1A ATL3 CNP GNL3 ECPAS SRSF6 NDC1 MRPS27 ATAD3B EMC1 HERC2 SSR1 NDUFS3 MLLT11 FKBP8 DENND2B TUBB6 MYL12A SNRPD3 COX7A2 ARPC3 ARHGEF17 PITHD1 MYEF2 SERPINB6 PGRMC1 KIF23 SNAP47 SACK1B EXOC8 RPA2 LARP1 RAB7A PPP1CA YY1 RBM28 NAPG VAPA VARS1 DNAJA2 RAB5C DHX9 HOXC6 FARSB CSTA P4HA1 RUVBL1 CORO1B ATP6V0D1 WDR43 USP10 IFI16 BYSL GBF1 NUP93 HAUS2 ACOT7 RGPD1 KTN1 MAP7D3 MYO18A CYFIP2 HEATR1 CCT7 DSTN IRF2BP2 KIF4A CPNE3 ABRAXAS2 SNRPD1 TUBA1C CHD4 MRPL41 DDX3X MSI2 TECR CORO7 PLEKHA7 AP3B1 VDAC1 SQSTM1 PRRC2C EIF4A1 CUTA CORO1C ANKHD1 ILF2 HNRNPC EIF4ENIF1 DHX40 RGPD3 LUC7L2 HDAC1 EBNA1BP2 SEC31A GTF3C2 PDXDC1 SF3B3 YWHAB AQR CXADR CNOT2 MAP2 STIP1 GPD2 POLR2C ZNF638 MYO5B ZFR RPL27 TRIP6 RAB1A DNAJC9 PRPF4 ITPR1 ATP1B1 SEC23B FARP1 NOL11 CAMSAP3 RPLP0 NUDC TARDBP PELP1 EEF1A1 EIF2S2 AP2B1 CDK1 POLDIP3 NAXE RAB9A DCP1B PLD3 TUBGCP3 SMU1 TUBB ATP5F1C TOMM22 RPS5 ELOA TBL2 SRPK1 TAF6L ECH1 HSD17B10 MRTO4 PSMB5 NAE1 RPF2 NKRF EIF5B RPL7 ARCN1 NUP98 CUEDC1 RBMS1 SRP14 CPVL STMN1 CALU VCL LYN CPD LAMP2 EXOC7 PRKDC LRRC1 CSNK1A1 RAP2A RPRD2 DHX30 PAFAH1B3 RPS18 UTRN MRPS23 TMEM14C PROX1 TRIM37 ITPKA SENP1 CIRBP ZNF185 RAD23A RPRD1B ATM POTEF NASP SURF4 CKB RALY VPS35 UQCRB SLC25A12 PJA2 PRPF6 GIGYF2 UHRF1 SEL1L TUBG1 NDUFS1 EPB41L3 ZNF302 WDR3 PKP1 KPNA2 PRDX3 SSB MYBBP1A DDX21 MGST3 IRAK1 SFXN1 POR VCP SRSF4 CDK17 GRSF1 BCL11A RPL30 HAT1 XRN2 PHIP DHX15 PRDX2 TALDO1 MAP1B RBM25 CHTF18 YBX1 RPS27 ENAH SMARCA4 RBM18 VDAC3 PIP SPTBN2 CD109 MDH1 OCIAD2 RPS27L YIPF3 AHCTF1 MBOAT7 TRIP12 SKP1 GNA13 DDX42 ADAMTS1 KDELR1 ACOT9 RCN2 CDK4 GTF2I PIGS MIF GATAD2B THOC3 EIF3CL EPHX1 BCKDHA NUP205 CBX5 CYB5R3 ARPC1B CKAP4 NAT10 H2AC25 HACD3 ABCF1 MDN1 PDS5B RPA1 FANCI FLG CAV1 CCT2 VDAC2 HNRNPH2 HNRNPL KIF13A UTP20 TMEM109 PDHA1 EDC4 SEH1L GAPDH WASHC4 NARS1 TGM1 RPN2 FUS EXOSC9 WDR37 RPS21 MRPS5 RAB18 POGZ FKBP4 NDUFA5 PHB2 EIF3D EIF5A FSCN1 ACLY PSMA3 F5 RAB11A HMMR AFAP1L1 WDR11 DNAJB11 YME1L1 RBM15 EIF3B IQGAP2 SETDB1 THYN1 DCTPP1 ACAP2 FAM162A MAIP1 PREB REXO1 SF3B2 IDI1 ATP6V1A PKM PIGR TNPO1 PPP6R3 KIF14 HDAC2 RACGAP1 RAD21 SPCS3 RANBP2 TMED9 KDELR2 PAPSS2 AKAP8 UBE2L3 SCIN CSNK2A2 SF3B1 CGNL1 PPP3CA HSP90AB1 HSPA4L PHGDH SNX9 PPIL1 UNC119B PGLS CIAO2B LCN1 GLRX3 RAB6A KAT7 PHB1 ANLN DNAJC7 KRT14 CASP14 FDFT1 N4BP2 GTF3C5 PPHLN1 DLG5 EEF1B2 CSNK1D ATP5MG TMED2 PPP2R2A NDUFAB1 ADAR UBE2G2 PSMD1 PDCD11 HNRNPF CPSF1 VPS16 LMNB1 RTRAF LRRFIP1 HSPB8 AFDN FYN NUP188 MTDH CARD10 TGM3 ZNF703 LETM1 SYAP1 ARHGEF2 SCAMP2 HUWE1 RP2 ARL6IP5 CLPTM1 TOLLIP RHOT2 MARK2 ZFYVE16 LAMTOR1 RPS9 ERGIC1 ASPH PIAS1 RPL18 PRKAR2A TLE1 SIN3A RPL36 USP11 RPL34 H2AX RAB1B NSUN2 NIPBL RABGAP1 PFKM LSM14A RAB3D KIF11 APOBEC3F TPX2 OTULIN EPB41L2 LDHA DEK RFLNB CSNK2B RPS11 NAA10 IK DCTN1 SLC25A6 CCT8 HNRNPUL1 CHAMP1 ANK3 DDB1 EIF3F ATP5F1A CTNNA1 RPL23A PPT1 VIRMA DNAJC19 TMOD2 ATP5PO GNAS ILF3 MRPL36 ITPKB MYH9 RPS10 MRPL12 LZTS2 HNRNPM TNPO3 BASP1 TRIR DHCR7 ATP5F1B SNRNP40 ERLIN2 MYO5C DCD SMC1A DCTN6 YTHDC2 DLG1 DLD PPM1G EIF4G3 PTDSS1 SH3BGRL3 CEP170B ARGLU1 P4HA2 BUB1B PSMC2 SRRM2 IQGAP3 POLD1 TSPO AP3D1 IMPDH2 DOCK7 TOMM70 CCT4 NOP58 SOD1 NDUFA13 EP400 TRA2B TRA2A PSMA5 STRAP LAS1L HSP90B1 AFF4 DIAPH1 NEURL4 CTNND1 POLR2L LUC7L3 LSM12 PLEKHG3 NDUFS6 ZNF318 TXNDC5 KRT17 MACF1 KIF2A ATP6AP1 GNAQ SAMM50 GOT1 PNP HNRNPA2B1 CNDP2 NOL10 PRDX6 CTPS2 PABPN1 PRPSAP1 PWP1 JUP RRM2 IGF2BP1 PYM1 ASF1A CFL1 CKAP5 KRR1 SNRPD2 LTV1 C1orf35 FABP5 RPP30 MAGED1 FMNL3 ATP6V1H HNRNPH1 SMC3 KIFC1 CDH2 FMR1 CDC42 SIPA1 SNRPE SERPINH1 DENND2A CCT3 LRRC8C UCK2 PDLIM7 RPS12 SENP3 MCM7 LRCH1 CSDE1 H1-4 LRWD1 FLNA WDR36 MRE11 KRT2 ANTXR1 HADHB KMT2B DSP POF1B NCLN IARS1 HSD17B4 SKIC2 CABIN1 HNRNPUL2 GAR1 CSNK2A1 DDOST U2SURP PGM3 RAB13 COPS3 ECD NEK9 PDCD4 SRSF1 BCAS2 FMNL2 NDUFS2 AP1G1 ADRM1 MPRIP RPS20 ETFA CBX3 SMC4 ARID2 EIF3I RBBP7 RFC5 AIFM1 HS2ST1 MRPS9 DPYSL3 BAIAP2L1 CORO2A PHKB CNOT12 BAG4 EARS2 STT3B TCP1 SKIC8 LIMCH1 MYO6 TPRN NUP153 MYDGF CLPX RPS17 SLC25A24 RPL12 WDR6 GTPBP4 PRRC2A DNAJC1 RPS2 DIDO1 UFL1 EIF4E2 LTF SPIRE1 RBM3 SMC6 FLNC TM9SF3 LRCH4 TRIO ARHGEF11 SETD2 CAPRIN1 ASCC3 LAMTOR2 NAMPT GTPBP1 RTN4 MCM3 STX7 ERMP1 SSH2 S100A9 ABCF2 ZC3H15 COXFA4 NUCLEOLIN NDUFB10 AKAP1 MRPS31 BRIX1 ARG1 RPL36A OTUD7B ARHGEF12 POLR2A SCAF11 KIF5B GGH TAB2 BCAP31 PPL MYO5A PEG10 SAFB BCL7A LMNA TMPO CTPS1 COX5A MYH10 INPPL1 KIF7 KRT18 NAPA DHX36 DLAT BCR CTNNB1 KIAA1671 STK38L GMPS SLC25A1 NOC2L PAK1IP1 OBI1 STAT3 DHPS NUP62 DNAJB6 ENTR1 SSRP1 AURKA ENO1 MRPL11 RPL28 GTF3C4 CNOT8 ACADVL SMAD2 POTEJ RAB12 DSC3 MAGI1 CUL9 TM9SF2 SNAP23 RPL15 SURF6 CDC27 PPM1F HK1 CLTA ITCH OTUD4 GCAT PSMD3 MOB4 NGDN CDK12 SMNDC1 TOM1L2 MAD2L1 RHOC DDX47 LIMA1 MAPK1 EIF2AK2 PDCD5 SRPRB SCAF8 PTBP1 SPCS2 MRPS35 NDUFB9 TUBB3 SF1 FN3KRP H2BC21 SDF2L1 TJP2 DYNC1LI2 CCDC88A PPP2CA PLK1 TUBB2A RPS26 NSF SNX6 EXOC2 PSMD14 PREP KRT6A ARPC4 FAF2 XAB2 NDUFB11 GOLPH3 SYNE2 GSTP1 INTS6 ENO2 LRRFIP2 QARS1 AMOT GSPT1 ATXN2 WDR5 RBM14 UTP15 GGCT CUL1 BRPF1 EHD4 KRT1 CAMK2D TTC28 HNRNPD ETF1 CLINT1 RBM42 DCAF13 RPS14 SRSF3 ACAA2 UBE2N WDR18 KRT77 NUP155 BTAF1 KIF18A FAM120A WRNIP1 DDX50 MAZ KIF2C BMS1 C1QBP HACL2 AIMP2 KDM3B AHCY DKC1 NUP214 CELF2 TUBGCP2 UBR4 KRT78 ATP1B3 BAG3 KRT9 MCCC2 PRMT5 FAM20B BCLAF1 TLN1 U2AF2 COPB2 SNW1 PTMA RPS3 HMGN2 ACTR10 ANP32A BAZ1A PPID ARF5 NDUFB4 CDC42BPG GATAD2A RPS19 NACA RAB14 YTHDF2 SAP18 BCOR AGK FLG2 GET3 SNU13 EPS15 ZC3HAV1 CDC73 PRP4K UGGT1 NDUFC2 DNM2 SRSF5 NR2F2 RING1 PHC2 PGK1 KRT19 RCC2 SRSF10 SCARB2 RPS7 SAFB2 TOP2B EXD2 EIF3G DSC2 SEC13 PPIA DDX5 POTEI RPL13 OBSL1 GNAI1 UTP18 H3-4 ATP1A1 LUC7L SUPT6H RPL35 RBBP6 ACTN4 RANBP9 EXOSC3 NUP50 FLII MARS1 DCTN3 ZNF629 RPL18A ARPC5L WASHC5 COMT PAPSS1 MYH14 NIPSNAP1 SF3A1 DNAJC11 MMS19 CCT6A COX5B SLIT2 TBC1D10B DDX17 BTF3 HSPA1B PSMD12 SKIC3 XPO1 PPAN CSRP2 PEPD TMED10 CUL7 SLC39A7 PACS1 SLC25A4 PLEKHA5 ITIH3 XRN1 PKP3 ATXN2L CSTB C19orf47 HSP90AA1 MKI67 MRPS17 DCTN4 DDX39B P4HB DAZAP1 RBMX PIAS3 HNRNPH3 SCAMP3 RAB35 GORASP2 KCTD3 KIF22 ZCCHC8 EIF1AX AZGP1 RAB11FIP1 RPL19 CPSF2 RSL1D1 ZMPSTE24 AASDHPPT FBL PSMA4 HADHA PLGRKT WDR75 SPAG5 CAPZA1 SPTLC1 HAL MPDZ U2AF1 PCBP2 ALOX12B SUPT16H DHRS7B TOMM40 EPRS1 NUFIP2 DHX8 NUP85 NEFL SRRT EIF3E TMTC3 STT3A RASAL2 SNRPB2 RPS13 SRP68 TARS1 ATP5F1D BOP1 DAPK1 ATAD1 ARFGAP3 SEC61B YWHAE TELO2 IMMT SPNS1 ESYT2 EIF4A3 SELENOH CNBP DAP3 GPATCH1 JMY SUB1 UNC45A PAF1 ECHS1 DGCR6 PEAK1 TXLNA PURA UACA RPL6 PRDX1 TP53 DDX46 OFD1 TUBA1B PPP1R9A MARCKSL1 PSMD10 CRACD CNN3 CLIC1 PSMB7 ACTBL2 SLC25A13 RAD50 FDPS OAT DDX51 LLGL1 KHDRBS1 THOP1 RTCA STK26 GNAI3 AKAP13 EMG1 ATP6V0A1 ALDH7A1 TOR1AIP1 MSH6 CERS6 SH3BP4 ABR HNRNPA3 UTP4 CDC37 SON ALDH18A1 UBAP2L PPFIA1 ARL8A RAP1B RPS16 AAR2 LAMP1 RPL37A GNAI2 FHOD1 DBN1 ATAD3A PLS3 ABHD12 MICAL3 CPSF4 PSMC4 FTO MSN CNOT1 ADD1 MRPS2 NCAPD2 FUBP3 AAMP PRKACA ARPC1A AFG3L2 WDHD1 IGF2BP3 ACTL6A HLA-A DYNLL1 RIC8A PSMD6 FLOT1 TFIP11 RPL13A GARS1 APEH RPS15 GNB1L LSR WRAP73 PALLD HSPA6 TMOD3 TNPO2 STMN2 ARF1 KRT23 MRPL1 HNRNPU SRP9 FAM111B SPEN WDR1 PIH1D1 KLC3 ESYT1 CRKL RPL10A POLR1G SNRPB TASOR KARS1 PFKL STAG1 TRAP1
Column: mmc1.xlsx-Run_2_-_raw-Gene_Symbol

Genes (2017): ARF1 TRMT2A TNPO2 SCAMP1 H2AC21 HSPH1 KCTD3 GDI1 RPL37A PEBP1 CPSF2 LIMA1 ELOC UBQLN1 TOLLIP PPM1G LSM12 PRDX6 TRIP6 SPICE1 FLNB UTP4 ADNP ARF6 DNAJB11 RPL28 LDHB SMG6 NASP SRPK1 JUP WDR3 SRSF1 PSMB5 GIGYF2 CNOT1 COX5B ALYREF PACS1 SEPTIN7 P4HA1 MAP4 MAGED1 DNAJC9 ATXN10 NPM1 DYNC1LI2 COX7A2 SELENOH CCDC47 RHOC DENND2A TTK CD2AP PSMD13 ACTR3B MRE11 SLC25A13 PHLDB2 MAGI1 TPM1 RPL7 GSPT1 MAZ FABP5 FDFT1 SURF6 CAT TMTC3 ARGLU1 PPP6R3 WDR11 HNRNPA2B1 AGPAT3 PRDX4 CNBP TP53BP2 RBM18 IGF2BP3 TIMM21 RANBP9 RPL22 RACK1 SEH1L LRRC59 KCNH2 NAXE LONP1 FAM111B RPA2 GBF1 MYO9B GNAI2 MTA2 UACA CSNK1D LRRFIP1 PPT1 PURB RPLP2 CKB BZW1 PPID ZNF787 TRIR EIF4B TRIO COPG1 TNRC6B KRT6A DSC1 DDX54 ANXA6 GAPDH PSMB4 PRPH DYNLL2 MRPS22 TPRN RPL15 HIRA FASN VCL YY1 EIF2AK2 ARHGEF1 RPS23 DST RCN2 RPS3 EIF3A RPL38 RCC2 DEK SNRPD2 DGCR6 OTUD7B U2AF1 G3BP2 RBBP6 CEP89 SF3B1 PIGR KIF22 RING1 ARAF YTHDF2 DHRS7B DDX1 HMMR FLG EPB41L3 RPL23A AKAP8 SMARCC2 STX7 EMD MTCL1 MRPL1 ABRAXAS2 ZMYM3 XRCC5 CPNE3 LTV1 RAB3D UBN2 ALB CAVIN1 MYO19 DPYSL3 BAG5 WDR62 RPL5 ALDOA TIMM50 CSTB SHKBP1 ACTN1 ATP6AP1 MYO5A DDX21 RO60 ACO2 EPPK1 GMPS AKAP13 UBN1 NDUFS6 SCAF8 SNRNP200 CGNL1 MYH11 LSR MPDZ HMGA1 NCAPD3 HACD3 EIF3G RBM39 SLC1A5 DNAJC11 SLC25A24 NCAPD2 SEC16A SDHB LDHA ACTR1A STRAP PSME3 DNAJC7 SUB1 HERC2 CPD KRT77 PATZ1 RAB5B CCT4 RBM5 TKT PEG10 YWHAZ CAPZB KPNA2 CGN ZC3H15 PBRM1 SURF4 LPCAT1 MYL9 TUBB SLC25A11 YES1 NDUFAB1 MARK2 COX15 AIF1L WDR75 PAICS CEP170B MYO1B KRT9 PGAM1 FDPS PLEKHA7 EPS15 RPS15 RPL19 PSIP1 ATXN2L NDUFA5 ACOT9 LUC7L2 PIAS3 NCLN EIF2B4 TUBA1B PRPF8 KPNA1 FLOT2 DNAJA2 GGH RBM25 EHD4 PITHD1 SUPT6H PA2G4 PDIA6 KIF7 YWHAE CUEDC1 CSNK2A1 LRRC47 PSMD6 CYB5B HAT1 SSBP1 PDCD4 PRRC2C ADAMTS1 SNRPB TAB2 PHKB STK39 YIPF3 NCBP3 KAT7 LYN MT-CO2 PYM1 ATP5ME PSMA2 DHPS PNPO DDB1 SLC25A12 ETF1 PEX5 DENND2B TRAP1 ARPC4 NDUFA10 HYCC1 TUBA1C RHOA ZC2HC1A EIF4H TRIM25 CLK3 LYAR SSR3 IFI16 LRPPRC MYBBP1A MKI67 GORASP2 VCP ECH1 GTPBP1 IPO8 TKFC PPP1CB FAM162A HNRNPC SF1 OTUD4 AIMP2 LIMCH1 NOL6 EEF2 RPL13A PLOD2 DPM1 CAND1 TUBB6 TSLIG3B RAB2B SMC6 SEC23B ASPH COA3 TELO2 PATJ OPHN1 ZNF24 NGDN TECR MCM7 RPL18 CPSF1 TBCB POLR2A PLEKHG3 ATP5F1D BTF3 RPS8 SNRPA CTR9 PHF5A DDX41 MAP1S PPP1R9B IDH3B HADHB COIL RPS27 XRN2 HNRNPA3 MCCC2 NME1 PITPNB ARPC2 PIK3R2 AZGP1 TPI1 CHMP3 PNN EXOSC3 PRKACA TRAF7 AP2M1 SVIL RPS2 F5 NUDT16L1 PLK1 RBMX PSMB1 TRIP13 WDR37 PCYOX1 AFDN CLTA MYDGF CKAP4 CPVL SPIRE1 RRP12 KDM1A GTF3C5 NIPSNAP1 ZNF185 CDC42BPA CBX3 GNAI1 CC2D1A CSDE1 SLC25A6 NUP188 COPB1 EPRS1 SAFB MAP7D1 ACTR2 PDZD11 STAU1 CXADR ZNF598 DCD CUL1 FUS DLAT HLA-B TOMM20 H2AC25 ALOX12B ATP6V1A PPP1R18 MTDH MRPL40 UHRF1 PRKAG1 RAP1A PHB2 CAPN2 SEC11A RPL26 APOBEC3C CENPF CDC42BPG FMNL3 NUSAP1 PRRC2A ILF3 INA EIF3I ADD3 IRF2BP2 SRP14 PHGDH MAPK1 POLR2L KIF4A RPS7 RBM17 ACTR1B FHOD1 SFXN3 NIFK HCFC1 PDCD11 POTEI USP7 UFL1 ERP29 HMGCS1 SNRPE PSMD12 MYO5B PAFAH1B3 FNDC3A SFN PLEKHG1 RAB5C KIF2C EXOC7 ARPC1B SETD2 IQGAP2 HRAS RBBP7 SCRIB PSMC1 RPS15A MDH1 MATR3 CEP55 PDS5A LMNA MSH2 BAG3 EEF1D MCM4 RIF1 AP3B1 GAN CCT2 FBL NUMA1 SERPINB6 MYO18A JMY RPS11 PON2 WDR6 RBMS1 ASAH1 RABL6 PUM2 CCNB1 DOP1B RPL32 SHROOM2 RNH1 PPP1R12A PGD EIF3B NRAS RAB7A ARID2 LENG8 TM9SF3 PSMD10 TBL2 SNX6 PABPC1 EFHD1 TM9SF2 SPTAN1 MARCKSL1 CSNK1A1 PRP4K MAGT1 TWF2 GCN1 CCT5 DNMT1 KIF23 MRPL37 GDI2 HNRNPR BOP1 MOV10 CAPZA2 KRT10 ATP5PB ACAT2 PRMT1 LRCH1 SUPT5H SSR1 RPF2 PDS5B FUBP1 TRIM28 PPP1R12B PGLS DCP1B EXOC2 HUWE1 SNRPD1 GNB2 NIBAN1 NCAPH2 VANGL1 RPL27A ARF4 MDC1 FUBP3 H1-0 RAB8A CHAMP1 SENP3 SLC25A3 NNT TMED2 MYH14 PMPCB TRIP12 TUBB4B CAPRIN1 KRT18 BLM HOXA5 NCAPH LMF2 SERPINB3 MRPS27 GEMIN4 KRT5 SLC25A19 LUC7L RPL24 KPRP SLFN11 NEK9 AGK ADD1 RSL1D1 SF3B3 BTAF1 CNDP2 PARD3 PJA2 ATAD3B HNRNPU MAP7 TMEM33 RARS1 RPS25 CDC37 ACLY RBM22 LLGL1 GTF3C1 ARHGEF17 YTHDF3 KDM3B SPEN MYO1D PAFAH1B1 RBM42 CLIC1 TBC1D4 BCL7A STIP1 DBN1 PFKL NUP85 CBR1 TMEM109 RAB10 KRT78 ZMYM4 ZBTB5 DDX39A H1-4 ABHD12 OTULIN TOP2A EXOSC9 NOC2L CTTN POLDIP3 KRR1 TJP2 RAB34 MARCKS SRPRB HMGN2 IK UBAP2L HECTD1 KIF13B AKAP1 ZNF638 FEN1 YLPM1 CAMSAP3 SART1 LRWD1 PSMA4 SERPINB12 ATP6V0D1 PAPSS1 SEPTIN2 SND1 GFPT1 RTCB GJA1 HM13 USP15 PRRC2B FARSB ZCCHC8 RRP1B HNRNPDL ERLEC1 ITPKB PEPD SCAF11 KRT74 PABPN1 NAP1L4 SNX9 LRCH3 TALDO1 FLNA ABCD3 DCTPP1 PDIA4 EIF3CL CYC1 DNAJA3 SPNS1 RPS26 SOAT1 CTSV GET3 RHOB PPHLN1 MSN HP1BP3 SRSF6 HSD17B12 NUP214 ACSL3 LRRC8C SNTB2 WDHD1 PHKG2 EIF2S1 KIF2A ARF5 ATP1B1 RUVBL2 LAMP2 PELP1 NEFL LAS1L AHSA1 UTP14A YBX3 DKC1 APEH PALM2AKAP2 TMOD1 INF2 EXOSC5 ERBIN NUDT21 CDH2 CSNK2A2 BASP1 NSUN2 DDX3X RPL36 EEF1G YWHAQ PTDSS1 MTCH2 MRPS35 SEC61A1 LZTS3 PSMD2 ITPRID2 ATP5PD UPF1 DDX6 SCD RBM8A NF2 GLUL ATAD1 GOPC PDF TASOR SEC22B USP11 FAM120A LMAN2 PPFIA1 SPECC1L ANXA2 PRPF31 PI4KA KARS1 AFAP1L1 DNAJA1 CAP1 IQGAP3 THOC2 KRT8 SMCHD1 RAB3GAP2 H1-3 SMARCE1 DIDO1 HEATR6 DSC3 RPS3A ACADVL DBNL CCAR1 ITIH3 GK ATAD3A SDF2L1 WTAP CEP131 GSTP1 HRNR PTMA PRPF4 PEX2 ARPC1A CUL7 NDUFA6 BRIX1 PPP1CA DDX47 CWC22 HMGB1 RTCA KRT14 TPM3 NCKAP1 STMN1 SERBP1 FANCD2 COPB2 ERLIN2 SHMT2 ERH AKAP17A SETDB1 TNPO3 TAF6L MYL6 ERLIN1 KIFC1 TMOD2 NDUFS3 AMOT OPA1 HPRT1 MRPS26 EIF3D ZC3H4 PIAS1 DOCK7 PNMA2 SPECC1 CDK13 KMT2B AURKA SAR1A ANXA5 C17orf75 SKIC2 LARP4B AHSG SRRT BYSL SEC63 UNC45A NUP133 STAT3 RPL3 TPX2 KPLCE HADHA HSP90AA1 NUP37 CASP14 SON APMAP ZWILCH ARPC3 PNP NAPA RPL6 DAZAP1 CCT6A PGK1 SEC23IP NOMO2 UBXN7 DNM2 PSMD3 MAP7D3 SNRNP70 JPT2 RPL23 THYN1 AP2A1 CHCHD3 MLEC ADRM1 GNB1 ANTXR1 SRP9 NUP210 RPL13 RPL11 SRP54 ACOT7 XRCC6 GTSE1 SIPA1L3 FMNL2 HNRNPL TFIP11 TPM4 POR PPL HMOX2 MAPKAP1 EPB41L5 COX5A ZMPSTE24 QARS1 MLLT11 RDX SLC25A1 ELP1 CNOT12 NOLC1 CUL2 HNRNPA1 PSMD14 SSRP1 EIF6 PPFIBP1 TTF2 OSBPL8 KRT15 RPS14 SAMHD1 COPS3 PRPF19 BSG CLGN SRSF10 MAT2A COPA ASPRV1 HNRNPUL1 CABIN1 CTNNB1 PHC2 HSPA4L ATP1A1 MYH9 YWHAH HBS1L LARS1 ATIC VDAC2 EPDR1 MRPS31 FGD4 FLII SCARB2 AFF4 RPL31 WRAP73 ZCCHC3 EIF5A ARMC6 BCOR GNA11 TLN1 CYCS RPS4X GPATCH1 ENO2 MYL6B CFL2 SULT1A1 POF1B RPL37 SRSF4 H3-4 SNRPC RPS5 P4HA2 LAMP1 SMC2 TMED4 IDI1 SPTBN1 RAB1A RPS20 TFAM PPP3CA MMS19 PSMC5 SOD1 CUTA PSMA5 CS TFCP2 PWP1 MYH10 PRKAR2A CRKL ACAP2 DUSP3 MYCBP2 SGPL1 ABLIM1 CHTF18 RPS17 ZNF687 SNRPD3 SPTLC1 UBE2L3 ZFYVE16 NAA10 TGM1 VEZF1 AAAS TSLIG3A DNAJB6 H2BC21 UTP18 EEF1A1 UTP20 MRPS17 GSN C1orf35 TARDBP DCTN3 LUC7L3 RAB35 NEXN RASSF8 BAIAP2L1 NDUFB9 EIF4A3 ACTG1 VPS52 CORO1B ECPAS NKRF TRA2B EIF2S2 SENP1 DYNC1H1 GNA13 KRT6B NUP205 H1-2 ACTL6A PRDX2 IRAK1 SH3BGRL2 BCAS2 RPL18A MCM3 SRPRA GNL3 ACTR3 MICOS13 EXOSC7 NSF RANGAP1 FXR1 CSNK2B NARS1 ARL1 RAN TTC7A ITCH EIF3F EWSR1 DAP3 EIF4A1 COQ8B CDC42BPB THRAP3 NEURL4 SLAIN2 EZR NONO DLG5 MAVS PTBP1 ARHGEF12 PFKM DSTN CALML3 RAB14 MRPL36 ELOA POLR2C RTRAF MARS1 UBA1 EIF2S3 CKAP2 AKAP9 GNAS CPSF4 EXOSC8 NR2F2 NDUFB4 NIPBL NUP93 RHOT2 POGZ TGM3 GLUD1 TTC28 RAB18 ABCF2 WDR18 UPF2 MEAF6 SYAP1 ZWINT SMC3 CAPZA1 ATP5MK AGPAT1 PDHA1 ERGIC1 ACIN1 BUB1B GORAB UCK2 CTSD DCTN2 ACSL1 NUCLEOLIN GLIPR2 PTPN23 PTCD3 GGCT PIP KANK1 RFC5 VDAC3 ANKHD1 FLG2 DCTN1 TIA1 FAF1 PDHB DSG2 SSH1 HSD17B4 OCIAD2 NFATC2IP HSPA9 HNRNPF AHNAK DDX20 MRPL12 PEX1 PCM1 NUP98 RP2 XPO1 PPIB PARK7 REXO1 GRWD1 WWP1 TOMM40 AIFM1 DVL2 SIPA1 DHX40 RPLP0 ITPKA SCIN VIM CCT3 QSOX1 CEP170 TLE1 CUL9 GTF3C3 SACS PGM3 SMC1A PDIA3 HNRNPD HSPB8 NEK7 MRPL11 EIF4G3 AP1M1 NDUFS2 TXNDC5 XAB2 CSE1L SEC24C PEAK1 TMED9 PALS1 LZTS2 EXOC8 RRAGC RAI14 ATP1B3 YBX1 SNAP23 CALML5 FTO RIC8A ARPC5L ARPC5 LARP1 KRT17 YWHAG CANX KIF11 KIF1B UNC119B BCR HS2ST1 NOL10 ACTN4 NTPCR SCO2 TOMM7 MIF LRCH4 HSPD1 CYFIP1 VPS35 C8orf33 SUCLA2 IRS4 RPS6 SGTA SFPQ EBNA1BP2 NDC1 PRC1 UTRN PDLIM7 PRKCSH ITGB1 C19orf47 DCTN4 ABCF1 ITPR3 USP10 SCAMP2 OPTN TBC1D10B H2AX KNTC1 CLASP2 CAMK2D U2AF2 DIMT1 TMOD3 ITM2B HOXC6 BAG2 CNN3 DNAJC10 CEBPZ MISP3 BCL11A INPPL1 KDELR2 FHL1 TCF25 ERMP1 MYO5C PIGS SEC61B PPIG LGALS3BP TUBB2A RAD50 VAMP3 PHF3 SMARCC1 RPS21 KTN1 MARK4 PSMC3 MAD2L1 LIN7C CARD10 LSM14A SCD5 CKAP5 TMEM126A HSP90AB1 PKM MTX2 YWHAB BRI3BP IMMT METTL17 ZC3H11A KIAA1671 GSR PLS3 RPL17 MBOAT7 RPL36A FKBP4 FSCN1 COPE ITPR2 SPTBN2 FLOT1 MICAL3 GNG12 CROCC NUP107 IPO7 EIF1AX PSMD1 TBL3 THOC3 RPL34 NPEPPS HNRNPA0 LAMTOR1 ATP6V1B2 ZNF593 LGALS8 NUP62 TRIM37 CIAO2B DYNLL1 EFTUD2 MAGED2 CALD1 SNRPB2 PPAN RBM34 GOT2 PPP2R1A CIRBP PSMA6 HDAC2 CDK12 ELOB ENO1 AFG3L2 CRACD ATP5F1B ELAVL1 PREB PHF6 CELF2 GOLGB1 NUFIP2 DDX18 NOL11 SRRM2 LMO7 CCT7 HSPA8 RPL35A ILKAP FHL2 VIRMA MTA1 UBR4 DCAF7 SRSF7 WARS1 FAF2 DYNC1LI1 PKP3 TMT1A HNRNPM C19orf53 KHSRP MYO1C DNAJB12 TSR1 GAS2L3 TIMM23B TXN TRA2A LRCH2 COBL CDC5L SEC62 COPG2 EIF4G1 PAK1IP1 SSH2 CTNNA1 SCAMP3 GNAI3 GNB4 RAB11A FARP1 DHCR7 PTPN1 SDF4 MRPS5 TOMM70 MAP2 PRPF3 EIF5B ZCCHC17 RPL12 SRSF5 CFL1 USP54 AMOTL1 KRT16 RPL7L1 ZNF318 WDR43 SYNE2 MTHFD1L PFAS SSB WASHC4 PRPSAP1 PLEC NDUFB11 NAE1 BCAP31 UBR3 KDELR1 CNP WDR26 RHOT1 PHF8 GRAMD1A ADAR FAM20B ARHGAP21 AKAP12 MDN1 AASDHPPT SEC31A NACA TOP1 SEL1L CPSF3 NCAM1 RPS12 AHCY RRBP1 CDK1 SF3A1 SNW1 CEPT1 RPS28 IPO9 GOLPH3 ITPR1 FKBP8 GALK1 NDUFB10 RPS19 COX4I1 JAGN1 TOMM22 NUP153 WLS PKP4 CAV1 PRKAR1A TUBGCP2 OTUB1 NUP160 CHLSN NOL9 ANLN SENP2 DSG1 TOM1L2 STT3A SCAPER RBM15 STK26 KRT80 TUBB2B ASCC3 GATAD2B KPNB1 CRYBG1 UQCRC2 SKIC8 MCM5 OIP5 ATP2A2 PPIA NUDC TMX3 KIF18A GART DYRK1A ATP2B1 SYNPO CTPS2 RPL10A NUP50 SDHA CMSS1 ARCN1 PPM1F THOP1 CHAF1B PCBP2 ATP5F1A RALA DCTN6 COMT DYNLRB1 RPS10 MTHFD1 NAMPT LYZ USP9X ATP5PO SMAD2 HDAC1 DRG1 KIF5B RPL30 PRDX3 EDIL3 PSMD8 STAG1 CALU NOP56 NOP58 ALDH7A1 CALM1 CORO2B GRB2 HNRNPK EIF3L NAP1L1 BAG4 ACTR10 LBR SLC25A10 GRTP1 ATP13A1 EML4 SKIC3 FXR2 AUP1 PROX1 BUB3 MDH2 MACF1 MTCH1 PAPSS2 LIG3 UTP15 PFN1 DCTN5 MCM6 MOB4 RAB6A DLD PREP PHKA1 IDH1 GLRX3 COXFA4 RANBP1 PAWR CNOT8 IGF2BP1 INTS6 PCMT1 ALDH18A1 DHX9 ZC3HAV1 EPB41L2 SERPINH1 HSPA5 CUL3 PRPF40A ARHGAP11A FIP1L1 EIF3E HSPE1 RANBP2 PSMB7 YTHDC2 CASK GTF3C4 PGAM5 CLINT1 SMARCA5 SLIT2 AP1G1 POLR2B MTCL2 PTK7 SRSF9 PCNA CDK4 RPA1 OAT ZNF703 CPSF7 MARK3 CCT8 MOXD1 DOCK8 PSMA3 EFHD2 JCAD AP3M1 PPP3CB RAD21 LARP4 MSH6 PKP1 RACGAP1 NAPG KIF14 MGST3 CSTA MYO10 SPCS3 PPP1CC NBN MYEF2 CTCF HSPB1 ARG1 RAD23A IGF2R DAPK1 RAB9A GPI IPO5 TNPO1 BIRC6 SUPT16H LCN1 AAR2 AAMP TMPO CYB5R3 COLGALT1 MRPL41 EPC1 RPS9 RBM14 HSPA4 MIB1 SRSF12 C1QBP FARSA ROCK2 MTPAP TAGLN2 RAB13 DDX17 AURKB TP53 EMG1 VPS4A SRSF3 LMAN1 VDAC1 PALLD XPOT FMR1 RRM1 PRMT5 SNRPG ATP5F1E ACTA2 DDX42 PFKP PRPS1 RAP2B CENPV TCOF1 NDUFB3 CCDC88A APC LETM1 MRPS23 EXOSC10 ANP32A PURA BCKDHA LUZP1 CNPY2 SNRNP40 MOGS VARS1 BCL7C PPIL1 KRT1 CCAR2 CBR3 TUFM CIT NDUFAF2 PSMD11 RBM28 LMNB2 NCAPG2 LONP2 PSMC2 KHDRBS1 AP3D1 DDX39B CTBP1 TES PSMA8 GLO1 ACTA1 CLASP1 CADM1 EP400 BCLAF1 FLNC SART3 MARK1 SHTN1 VAMP7 STIM1 MAP1B HNRNPH2 GATAD2A RAB11FIP1 NUP155 DHX36 PPP2CA PIH1D1 PPP6R1 NSDHL S100A9 PPP1R12C NCAPG ZNF512 DDX23 RAP1B NME2 PHB1 POTEJ SF3B2 MBD3 GMDS TPM2 CTPS1 MACROH2A2 RPL14 HEATR1 RPS13 LMNB1 EIF3H CDKN2A NDUFV1 RUVBL1 BLMH ESYT1 SLC16A1 HNRNPAB XRN1 LAMTOR2 TUBGCP3 SNU13 SH3GLB1 ZFR FN3KRP TWF1 DPYSL2 WDR5 PRPF6 TOM1 CHD4 PKP2 DDX51 WDR1 RPS16 HAUS2 INTS1 ANKRD52 WRNIP1 PAF1 UBA2 ENAH ENTR1 EXOSC6 PSMC4 CLPTM1L PDCD5 PGRMC1 SMU1 SEC23A TOP2B SIN3A PEX14 CACNA2D1 BAZ1A CDC73 ARHGEF2 IMPDH2 ARL6IP5 SH3BGRL3 RAB1B SYNCRIP PLRG1 RPL7A FNDC3B DOCK6 MPRIP PPP2R2A ECD DDX50 PABPC4 PHIP CLTC CLIC4 RBM4 NKIRAS2 NDUFC2 CORO2A PICALM PSMA1 GTPBP4 GAR1 SFXN1 YME1L1 RABGAP1 SMC4 PSMD4 DHX30 POLD1 CD109 RPS18 OLA1 ATXN2 GIPC1 STUB1 GEMIN5 NAT10 DARS1 U2SURP H2AZ2 FYN RBM3 HSPBP1 STMN2 SAMM50 OBSL1 NOP2 BAZ1B SSR4 CTNND1 RCN1 ACTBL2 ACAT1 RALY POLR1G TARS1 CALR TRIM26 DHX57 TLE3 HSPA6 SACK1B RPSA MRPL46 HDLBP KRT2 BMS1 ESYT2 EEF1B2 VPS16 NDUFS1 HSD17B10 GOT1 SAP18 LRRC1 LCP1 H1-10 RPS27A SH3BP4 PTPN13 SUGP2 SMARCA4 DDOST HYOU1 EPHX1 PARP1 PRDX1 MYO1E KRT27 SKP1 CORO7 HNRNPH1 EDC4 RPL8 EMC1 ATM SBF1 CIAO1 MYO6 EIF2B5 RPL4 RFLNB HSPA2 HSPA1B ETFA IARS1 UQCRB PRKDC HNRNPUL2 PLOD1 TRIOBP DDX5 DGCR6L DCAF13 CDC27 NDUFA9 TOPBP1 CSRP2 TJP1 KRT19 SIPA1L1 H2BC18 STOML2 PCBP1 TUBG1 ARL8A RPL21 POLRMT PWP2 EIF4ENIF1 FKBP5 NDUFA13 GTF2I UBR5 HAL H2AC20 P4HB HACL2 SMNDC1 MCM2 VBP1 IQGAP1 TSPO CERS6 EXOSC2 PPA1 RAP2A PDLIM1 CACYBP UQCRC1 ZNF326 SLC25A5 CDC42 AIMP1 TMED10 ARHGEF11 RPP30 MRPS9 MAIP1 MYL12A MORC4 RPL27 SIPA1L2 ILF2 STRN GARS1 HMGB2 POTEF RPL35 CORO1C SUN1 HSP90B1 RRM2 VAPA XPO5 RPN1 CAD LRRFIP2 DDX46 STT3B TCP1 SPAG5 ZNF302 DYNC1I2 RINL G3BP1 PNPLA6 RPS24 TOR1AIP1 GEMIN8 DLG1 PGRMC2 NDUFV2 PCNT LRBA DSP DIAPH1 WIZ SLC39A7 VPS18 RPN2 ATP5MG DHX15 SRRM1 MSI2 FTSJ3 ATP6V0A1 WAPL CHCHD6 UGGT1 PLEKHA5 AP2B1 SMARCA1 GPD2 UBE2G2 ACACA LTF NOL7 AQR PPP1R9A DMAP1 PLD3 PLGRKT ATP5F1C GANAB SLIRP
Column: mmc1.xlsx-Run_2_-_median_normalized-Gene_ID

Paper: PMC11284683 (part 3 of 4)
